Paper: PMC8663964
Source: Rummagene, which extracts columns of genes from supplementary tables. Genes are given as human symbols even where the study used another organism, and not in the table's order.

Column: main.nxml--Gene
Caption: ​s. The primer sequences for each gene used in this study are listed in **Table 1**  Description of forward and reverse primersRPLP0GAPDHPPARGC1ASCD1CPT1BCD36ACC2CYC1FABP4PDK4FASFOXO1
Genes (11): PPARGC1A, FABP4, SCD, PDK4, CYC1, RPLP0, CPT1B, CD36, FOXO1, GAPDH, FAS
